Paper: PMC12255043
Gene lists read by software from the paper's tables and supplementary files (Rummagene). Names were converted to human gene symbols, whatever the organism studied; row order is not kept.

Column: 13018_2025_Article_6068.nxml-Table_1-Ligand
Genes (7): EP300 IL6 TNF CXCL8 CDKN2A SOX9 CCL2
